Paper: PMC9945753
Source: Rummagene, which extracts columns of genes from supplementary tables. Genes are given as human symbols even where the study used another organism, and not in the table's order.

Column: mmc1.docx-2-Gene_id
Genes (457): ACKR4, ACTN2, ADA2, ADAMTS1, ADAMTS2, ADGRB1, ADGRE5, ADM, ADM2, ANGPT1, ANKRD13B, ANLN, ANXA9, APLP1, APOL1, ARFGEF3, ARHGAP25, ARHGAP26, ARHGAP6, ARRDC3, ARTN, ASPM, ASPNAT, ATF3, ATP10A, AURKB, BATF2, BCL2L14, BCL3, BEX1, BIRC5, BLZF1, BMAL2, BMERB1, BRSK2, C16orf96, C1orf226, CA14, CACNA1B, CALY, CARD16, CASZ1, CBY3, CCDC146, CCDC17, CCDC78, CCN1, CCN2, CCNA2, CCNB1, CD274, CD48, CD5L, CD74, CDC25C, CDCA3, CDCA8, CEACAM1, CEBPA, CEBPD, CEMIP2, CENPA, CEP55, CFHR3, CFI, CH25H, CHAC1, CHGB, CHST15, CILP, CILP2, CIMAP1B, CIMIP5, CISH, CKAP2L, CLMB, CLMN, CMPK2, CMYA5, CNN1, CNTN1, COL3A1, CORO6, CPE, CPNE7, CR1, CRYBG1, CSF1, CSRNP1, CST1, CTHRC1, CXCL10, CXCL11, CYP26B1, CYP27B1, DAPK1, DDIT4L, DDX60L, DENND1C, DEPDC1, DHX58, DLGAP2, DLGAP5, DNAH10, DOCK10, DSP, DUSP2, DUSP4, DUSP5, DUSP6, E2F8, EEF1A2, EGR1, ELK4, EMP1, ENC1, ENPEP, EPSTI1, ESPL1, ESRP2, ETS2, ETV7, EVPL, FAM156B, FAS, FBXO32, FCRL1, FCRL5, FGF1, FGFR3, FMO3, FN1, FOS, FOSL2, FRMD3, FZD10, FZD5, GADD45B, GALNT9, GALR2, GATA3, GBP1, GBP3, GBP4, GBP7, GCH1, GDPD5, GGTA1, GIPC2, GMPR, GNG4, GOT1L1, GPR3, GPR50, GRAP, GRIN1, GRIP2, GTSE1, GUCY1A2, H1-2, H2AC11, H2AC6, H2BC5, HAGHL, HAPLN3, HAS3, HBQ1, HCAR1, HCAR2, HCAR3, HCN2, HELZ2, HERC6, HES1, HGF, HJURP, HMMR, HOXA1, HS6ST2, HSF4, HSPB6, ICAM1, IDO1, IER2, IER5, IFI27, IFI30, IFI35, IFI44, IFI44L, IFI6, IFIH1, IFIT1, IFIT2, IFIT3, IFIT5, IFITM1, IFITM2, IGDCC3, IGFBP5, IL17REL, IL18BP, INHBA, IQGAP3, IRF1, IRF7, ISG15, ISG20, JAG2, JAK2, JAM3, JPH4, JUNB, KCNC1, KCNT1, KCTD14, KIF14, KIF15, KIF18B, KIF20A, KIF2C, KIF5A, KLF2, KNL1, LAG3, LAMA5, LAMP3, LAP3, LCMT2, LDLR, LGALS9, LGI1, LGI4, LHFPL6, LHX6, LIF, LRAT, LRRC4, LRRN1, LRRTM1, LRRTM2, LTBP1, LURAP1, LXN, LYVE1, LZTS1, MAFF, MAOB, MAP4K1, MAST1, MB21D2, MCAM, MCF2, MCL1, MEX3B, MGAT3, MKI67, MLIP, MLKL, MPPED2, MRAP2, MS4A14, MS4A7, MSX1, MT1A, MT2A, MTTP, MX1, MX2, MYBL2, MYC, MYL9, MYO3A, NAP1L3, NCAM2, NCAPG, NCAPH, NCOA7, NEK2, NFKBIE, NKX6-1, NOD2, NOVA1, NR1I2, NT5C3A, NUF2, NXPH3, OAS1, OAS2, OAS3, OASL, OBSL1, P2RY8, P3H2, PBK, PCDH17, PCDH18, PDCD1LG2, PDZD2, PGF, PHLDA1, PHLDB2, PIK3AP1, PIMREG, PLA1A, PLAAT1, PLAAT4, PLCB2, PLCXD3, PLEKHA6, PLEKHF1, PLEKHG1, PLEKHO2, PLK1, PLK2, PLK3, PLPPR4, PMAIP1, POPDC1, PPP1R1C, PPP1R3C, PRKCD, PSG4, PTGDS, PTGS2, PTPRJ, PTTG1, PXDN, RAC3, RAMP3, RASGEF1B, RASGRP3, RBM47, RELN, RET, RGMA, RGS11, RGS3, RHEBL1, RHOU, RIGI, RIPOR2, RNF144B, RNF213, RNF43, RRAD, RRM2, RSAD2, RSPH1, RTP4, RUFY4, SAMD9, SAMD9L, SAMHD1, SARDH, SAXO5, SECTM1, SEPTIN4, SERPING1, SERTAD1, SGO1, SHANK1, SHISA9, SLC15A3, SLC16A11, SLC37A1, SLC44A3, SLC4A4, SLC52A1, SLC6A19, SLC6A9, SLC7A11, SLC8A1, SLC9A3, SLC9C1, SLCO4C1, SLFN12L, SLITRK5, SMCO3, SMIM10L2B, SMIM34, SNX32, SOCS1, SOCS3, SORCS2, SP110, SPAG6, SPARCL1, SPC24, SPC25, SPINT2, SPRY2, SPRY4, SPTB, SPTBN4, STAT2, STEAP3, STPG3, STX11, STXBP2, SUGCT, SYTL3, TAGAP, TAGLN, TAP1, TAP2, TBX3, TEKT2, TENT5A, TESC, TGM2, THBS1, TIPE3, TLDC2, TLR3, TMEM178A, TMEM47, TMEM92, TNC, TNFAIP2, TNFRSF10A, TNFSF10, TNFSF13B, TNFSF18, TOP2A, TPD52L1, TPSG1, TRIB1, TRIB3, TRIM21, TRIM47, TRIM9, TROAP, TRPV4, TSPOAP1, TTLL6, TTYH2, TUBB4A, TYMP, UGCG, UGT3A2, UNC5C, UNC93B1, USP18, VNN2, VWA3B, WARS1, WDR49, WDR97, WNT5A, XAF1, ZBP1, ZBTB42, ZFP36, ZNF703, ZNF816, ZNFX1
